Source: Rummagene, which extracts columns of genes from supplementary tables. Genes are given as human symbols even where the study used another organism, and not in the table's order.

Genes (844): AADAC ABCA3 ABCA8 ABCB1 ABCC3 ABCC4 ACKR1 ACSS2 ACTG2 ADA ADAM15 ADAM28 ADAMDEC1 ADAMTSL2 ADAP1 ADGRA2 ADGRB3 ADGRG1 ADGRL2 ADH1A ADH1B ADH1C ADH7 ADIRF ADTRP AFAP1L2 AGFG2 AGR2 AGR3 AKR1B10 AKR1C2 AKR1C3 AKR7A3 AKR7L ALDH1A1 ALDH1A2 ALDH3A1 ALDOB ALOX5 AMPD1 AMPD3 AMPH ANG ANKRD22 ANKRD29 ANKS1A ANO1 ANPEP ANXA10 ANXA2 ANXA3 APOA1 APOD AQP4 ARHGAP22 ARHGEF16 ARL14 ARMCX2 ATF3 ATP10B ATP2A3 ATP4A ATP4B AZGP1 BAIAP2L1 BAIAP2L2 BBX BCAN BCAS1 BCHE BCL11A BCL2 BCL2L15 BEX3 BHMT2 BIRC3 BLK BPIFB1 C19orf33 C1QL1 C1orf115 C1orf116 C2CD4B C4BPB C6orf141 C7 C9orf152 CA11 CA9 CABCOCO1 CACNA1H CALD1 CALY CAMK1G CAPN13 CAPN9 CARD10 CAST CASZ1 CBLC CBS CCL14 CCL19 CCL20 CCL21 CCN2 CCN6 CCND2 CCR7 CD19 CD24 CD27 CD34 CD37 CD3D CD48 CD52 CD79A CDC42EP1 CDC42EP2 CDC50B CDCA7 CDCP1 CDH1 CDH11 CDK12 CDK20 CDS1 CEACAM5 CEACAM6 CENPV CFAP300 CFD CGN CHGA CHIA CHN1 CHN2 CHRD CIDEC CIT CKB CKM CKMT1A CKMT1B CKMT2 CLCNKA CLDN18 CLDN23 CLEC11A CLIC6 CLIP3 CMTM3 CNTNAP2 COBL COBLL1 COL13A1 COL17A1 COL8A1 COL9A2 COMTD1 CORO2A COX7A1 COXFA4L3 CPA2 CPA3 CPE CPEB1 CPT1C CR2 CRB3 CRIP1 CRMP1 CSMD3 CSPG4 CST1 CTSE CTSG CTSH CTSL CXADR CXCL13 CXCL14 CXCL17 CXCL2 CXCL5 CXXC5 CYB5A CYP2C18 CYP2C9 CYP2S1 CYP3A5 CYP4F12 CYP4V2 CYP4X1 CYSTM1 CYTIP DACH1 DACT1 DCN DDR2 DEFA5 DEFA6 DEFB124 DENND2D DEPTOR DES DHRS9 DKK4 DMBT1 DNAJC12 DOCK6 DOK6 DPP10 DPT DRC11 DSC2 DSP DUOX1 DUSP1 DYNC1I1 E2F2 ECRG4 EDARADD EDN3 EEIG1 EFCC1 EFNA1 ELAPOR1 ELF3 ELMO3 EMILIN1 ENTREP1 EPAS1 EPB41L4B EPCAM EPHA3 EPHA4 EPN3 EPS8L1 ERBB2 ERBB3 ERN2 ESM1 ESRRG ETV5 EVA1B EXOC3L4 EXOC6B EXOC7 EXTL3 F11R F2R F2RL1 F2RL2 FA2H FAM107B FAM3B FAM3D FAT3 FBLN1 FBN2 FBP1 FBP2 FBXL2 FCGBP FCMR FCRL2 FCRLA FDCSP FGA FGF2 FGFR3 FGL2 FHL2 FIGNL1 FJX1 FLRT3 FNDC1 FOLR1 FOS FOSB FOXA1 FOXA2 FOXA3 FOXF1 FOXQ1 FRAS1 FREM1 FUT2 FUT3 FXYD3 FXYD6 GABRP GALE GATA5 GC GCNT1 GCNT3 GDF10 GFOD1 GGT6 GHR GHRL GJA1 GKN1 GKN2 GLT8D2 GMDS GPBAR1 GPER1 GPR160 GPR162 GPR20 GPR37 GPRASP2 GPRIN2 GPT GPT2 GPX2 GSDMB GSDME GSTA1 GSTA2 GUCY1A1 GUCY1B1 GYPC HABP2 HACD1 HAND1 HAND2 HBEGF HDC HDGFL3 HES4 HGD HIP1R HLF HMCN1 HMGA1 HMGCS2 HNF1B HOMER2 HOXA2 HOXA4 HOXA5 HOXB2 HOXB8 HOXC6 HPGD HPN HS3ST3A1 HSD17B2 HSH2D HSPA12A HSPA4L HSPB6 HYAL1 ID1 IDH2 IER3 IFI27 IFITM3 IGDCC3 IGF2 IGFBP2 IGLL1 IGSF3 IL13RA2 IL17D IL1B IL1R2 IL1RN IL7R ILK IMPA2 INAVA INF2 INKA1 INMT INS-IGF2 INTU IRAG1 IRX2 IRX3 ISG20 ISL1 ISLR ITGA10 ITGB4 ITGB7 ITIH3 ITLN1 ITM2C ITPKA ITPR3 JAG1 JAM3 JAZF1 JCHAIN JSRP1 JUN KANK2 KCNE2 KCNH2 KCNIP4 KCNJ16 KCNJ2 KCNK1 KCNK3 KCNMB1 KCNQ1 KCNT2 KCTD12 KCTD14 KIT KLF4 KLF5 KLK11 KRT18 KRT19 KRT20 KRT8 LAD1 LAMA3 LAMB3 LATS2 LAX1 LBH LCN2 LDHD LEFTY2 LFNG LGALS1 LGALS3 LGALS4 LGI2 LIME1 LIPF LMO2 LPAR2 LRG1 LRP1B LRRC31 LRRN2 LTB LTF LY6H LYZ MAB21L2 MAL MAL2 MALL MAMDC2 MAP1A MAP1B MAP3K5 MAPK10 MAPK13 MARCKSL1 MARVELD2 MECOM MFAP2 MFAP4 MFAP5 MGST1 MLLT11 MLPH MMP11 MMP12 MMP24 MMP7 MMP9 MOXD1 MPDZ MPRIP MPZL2 MRAP2 MRFAP1 MRGPRD MSC MSMB MSRA MST1 MT1A MT1E MT1F MT1G MT1H MT1M MT1X MT2A MTFP1 MUC1 MUC13 MUC5AC MUCL3 MYH10 MYH11 MYO10 MYO1A MYO5B MYO5C MYOM1 MYRF MYRIP NAP1L5 NAPRT NBEA NBEAL2 NBL1 NCALD NDRG1 NEK6 NES NHSL3 NKIRAS1 NKX3-2 NKX6-2 NLRP1 NME7 NOSTRIN NPR3 NQO1 NR4A2 NREP NUDT10 NUDT11 OASL OBSCN OCIAD2 ODAM OLFM1 OLFM4 OPLAH ORM2 OSR1 OVOL2 P2RX6 PALD1 PCDHA4 PCDHB10 PCDHB12 PCDHB16 PCDHB2 PCDHB5 PCK2 PDE1A PDE2A PDE3A PDE4C PDIA2 PDIA5 PDK4 PDZD2 PDZK1IP1 PEG10 PEG3 PENK PFKM PFN2 PGA3 PGA4 PGA5 PGC PHACTR2 PHLDA3 PI16 PI3 PIGR PIK3C2G PIM1 PIM2 PIP4P2 PITX2 PKD1 PKIB PLA2G10 PLAAT2 PLAC8 PLAC9 PLAGL1 PLAT PLCG2 PLD3 PLEK2 PLLP PLPP2 PLS1 POM121 POSTN POU2AF1 PPARG PPFIBP2 PPP1R16B PRDM1 PRDM16 PRKAR2B PRKCD PRKCQ PROM1 PROM2 PROS1 PRR15L PRRG2 PRRT2 PRSS3 PRSS8 PSCA PSD PSD4 PSTPIP1 PTGDS PTGER4 PTGIS PTK6 PTMS PTP4A3 PTPN13 PTPRD PTPRF PTPRH PXMP2 RAB11FIP1 RAB17 RAB25 RAB26 RAB3IP RAB6B RAC2 RAP1GAP2 RAPGEFL1 RASAL1 RASEF RASGRP3 RASSF2 RASSF6 RASSF7 RBP1 RBPMS REEP2 REG1A REG3A REM1 REP15 RFLNA RGS1 RGS4 RGS7BP RHPN2 RIC3 RNASE1 RNASE4 RNF128 RNF24 RORC RTL8C S100A10 S100A16 S100A4 S100A8 S100P S1PR3 SACK1E SBSPON SCG5 SCGB2A1 SCHIP1 SCIN SCNN1A SCRG1 SCTR SDC1 SDC4 SDCBP2 SELENBP1 SERINC2 SERPINA1 SERPINA3 SERPINA5 SERTAD4 SFN SFRP1 SGCD SGCE SGK1 SGPP2 SH3GL2 SH3RF2 SH3RF3 SHROOM3 SIDT2 SINHCAF SIPA1L2 SKAP2 SLAMF6 SLC16A5 SLC22A23 SLC28A2 SLC44A4 SLC45A3 SLC5A1 SLC7A1 SLC7A5 SLC7A8 SLC9A1 SLC9A2 SLC9A4 SLIT2 SLITRK3 SLPI SMIM3 SMTN SMYD4 SNTB1 SOCS2 SOD3 SORBS1 SORBS2 SORD SOSTDC1 SOX2 SOX21 SOX9 SPAG6 SPARCL1 SPATA18 SPDEF SPINK1 SPINT1 SPINT2 SPON1 SPON2 SPP1 SPRY1 SPRY4 SPTSSB SRPX2 SST ST14 ST6GALNAC1 STARD10 STAT4 STEAP3 STOX2 STX19 STX3 STXBP2 SULT1C2 SULT2A1 SUSD2 SV2A SVEP1 SYDE1 SYNM SYTL1 TACSTD2 TAFA1 TAGLN TAGLN2 TBC1D10C TC2N TCF21 TCN1 TENT5A TENT5C TFCP2L1 TFF1 TFF2 TFF3 TJP3 TM4SF1 TM4SF4 TM4SF5 TMED6 TMEM125 TMEM171 TMEM204 TMEM26 TMEM45A TMEM54 TMEM74B TMEM97 TMOD1 TMPRSS2 TMPRSS3 TNFRSF13B TNFRSF17 TNFRSF19 TNFSF11 TNFSF4 TOX2 TOX3 TPD52L1 TPM3 TPSAB1 TRIB3 TRIM31 TRIM50 TRIM6 TRIM74 TRO TSHZ1 TSPAN1 TSPAN13 TSPAN15 TSPAN33 TSPAN5 TSPAN8 TSPO TST TTC1 TTR TUB TUSC3 TXNDC5 UBD UBE2J1 UCHL1 UGT2B17 UGT2B7 UNC5CL VAMP8 VAV3 VCAM1 VCAN VILL VPREB3 VSIG1 VSIG2 WFDC1 WWC1 WWC3 XBP1 XCL1 XPR1 ZC3H12A ZFHX3 ZFHX4 ZMAT3 ZNF385B ZNF423 ZNF703 ZSCAN18
Column: DataSheet2.csv--Gene_Symbol
Caption: Click here for additional data file

Genes (10): ALDH1A1 CD24 CD34 CDH1 FGF2 JAG1 KIT NES PROM1 SOX9
Column: fgene-14-1007135.nxml--Gene_symbol
Caption: Data Sheet S4. The abbreviations, names, and functions of these genes are displayed in **Table 2**  Details of hub genesCDH1CD34KITPROM1SOX9FGF2CD24ALDH1A1JAG1NES

Genes (1041): AADAC AASS ABCA3 ABCA8 ABCB1 ABCC3 ABCC4 ABCC9 ABCG5 ABHD17C ABHD2 ABLIM1 ACKR3 ACSS1 ACSS2 ACVR1C ADA ADAM28 ADAMTSL3 ADGRA2 ADGRB3 ADGRG1 ADGRG2 ADGRG6 ADGRL2 ADH1B ADH1C ADIRF ADTRP AFAP1L2 AGFG2 AGR2 AGR3 AKAP19 AKR1B10 AKR1B15 AKR1C1 AKR1C3 AKR7A3 AKR7L ALDH1A1 ALDH1A2 ALDH1A3 ALDH3A1 ALDH6A1 ALDOB AMOTL1 AMPD3 AMPH ANG ANK2 ANKRD22 ANKRD29 ANKRD35 ANKRD44 ANKS1A ANO1 ANPEP ANXA10 ANXA3 ANXA6 AP1M2 APOA1 APOA4 APOB APOBEC1 APOL4 AQP3 ARHGAP22 ARHGAP42 ARHGEF28 ARL14 ARL6 ARMCX2 ARSD ASS1 ATP2A3 ATP2B4 ATP4A ATP4B ATP8A1 ATP8B1 AZGP1 B3GNT3 B3GNT7 B3GNT9 B4GALT6 BAG2 BAIAP2L1 BANK1 BARX1 BCAP29 BCAS1 BCHE BCL2 BCL2L14 BCL2L15 BEX5 BHMT2 BICC1 BIRC3 BLNK BMERB1 BNC2 BSPRY BST2 C12orf75 C16orf89 C19orf33 C1QTNF2 C1QTNF7 C1S C1orf115 C1orf116 C1orf210 C1orf216 C1orf54 C2CD4B C3orf52 C7 C9orf152 CA9 CABCOCO1 CACNA1H CACNB2 CALD1 CAMK1D CAP2 CAPG CAPN8 CAPN9 CAPS2 CBS CCDC181 CCDC8 CCDC80 CCDC88A CCDC88C CCL11 CCND2 CCNE1 CD14 CD24 CD34 CD36 CD81 CDC50B CDH1 CDH11 CDHR2 CDKN2C CDO1 CDS1 CEACAM5 CENPV CEP126 CEP15 CFAP263 CFAP300 CFD CFH CGN CHGA CHIA CHIC1 CHMP4C CHN1 CHODL CHP1 CIBAR1 CISH CKB CKM CKMT2 CLC CLCA1 CLDN18 CLDN23 CLGN CLIC2 CLIC6 CLMP CMTM3 CMTM8 CMYA5 CNTN1 COBLL1 COL13A1 COL17A1 COL2A1 COL4A5 COL8A1 COMTD1 CORO2A COX7A1 COXFA4L3 CPA2 CPA3 CPD CPE CPEB1 CPED1 CPXM2 CRIP1 CRISPLD1 CSTA CTSE CTSH CTSK CTSL CXADR CXCL14 CXCL17 CXXC5 CYB561 CYB5A CYP2C18 CYP2C9 CYP2J2 CYP2S1 CYP3A4 CYP3A5 CYP4X1 CYS1 CYSLTR1 CYSTM1 CYTIP DAB2IP DACT1 DCN DDAH1 DDR2 DEFA5 DEFA6 DEFB1 DEGS2 DENND2D DEPTOR DGKD DGKH DHCR24 DIRAS3 DKK4 DNAJB5 DNAJC12 DNAJC22 DNASE1 DNER DOCK3 DOCK5 DOK6 DPP10 DPY19L2 DRC11 DSC2 DSG2 DSP DUOX2 DUOXA2 DUSP1 DUSP4 DUSP6 DYNC1I1 DYNC2H1 DZIP1 ECRG4 EDA2R EFNA1 EHF EHHADH ELAPOR1 ELF3 ELL2 ELN ELOVL2 ELOVL5 EMILIN1 EMP3 ENOX1 ENTPD1 EPB41L4B EPCAM EPCIP EPHA3 EPHA4 EPHA7 EPPK1 EPS8L2 EPS8L3 ERBB3 ERLN ERO1B ESRP1 ESRP2 ESRRG ETNPPL ETV1 ETV5 EYA4 F11R F2R F2RL1 F2RL2 F3 FA2H FABP1 FABP3 FAM131A FAM171B FAM177B FAM184A FAM229B FAM3B FAM3D FAM43A FAM89A FAP FAT3 FBN1 FBN2 FBP1 FBP2 FBXL13 FBXL2 FBXL7 FCGBP FCGR3A FERMT1 FGA FGD5 FGF14 FGF2 FGFR1 FGFR3 FGG FGL2 FHDC1 FHL2 FJX1 FKBP10 FKBP7 FLNB FLNC FLRT3 FMO5 FNBP1L FOS FOSL2 FOXA1 FOXA3 FOXC1 FOXF1 FOXP2 FOXQ1 FRAS1 FREM1 FSTL1 FSTL5 FUT2 FUT9 FXYD3 FXYD6 FZD5 FZD8 GABRA2 GABRP GADD45A GAL3ST1 GALE GALNT12 GALNT3 GALNT6 GATA4 GATA5 GATA6 GATM GBA3 GC GCNT1 GCNT3 GDF10 GDF11 GEM GFOD1 GFRA1 GGT6 GHR GHRL GIPC2 GJB1 GKN1 GKN2 GLI3 GLIPR1 GLIS2 GLT8D2 GLUL GMDS GNB4 GNG2 GPC6 GPR153 GPR155 GPR160 GPR20 GPR37 GPR88 GPRASP1 GPRC5A GPRC5B GPRC5C GPT2 GPX2 GPX7 GPX8 GRAMD1C GREM2 GSDMB GSDME GSTA1 GUCA2B GUCY1A1 GUCY1B1 GYPC HAND2 HBEGF HDC HDGFL3 HDHD3 HEPACAM2 HGD HIP1R HK2 HMCN1 HMGCS2 HOXA2 HOXA4 HOXA5 HOXA7 HOXB2 HOXB3 HPGD HS3ST1 HSD11B1 HSD17B2 HSPA12A HSPA4L HTATIP2 ICA1L ID1 IDH2 IER3 IFI27 IFIT1 IFITM3 IFT57 IGDCC4 IGF1R IGF2BP2 IGFBP2 IGSF3 IKZF4 IL13RA2 IL17D IL1R2 IL33 IMPA2 INAVA INHBA INKA1 INMT INTU IRAG1 IRF6 IRS2 IRX3 ISG20 ISLR ITGA10 ITGA4 ITGA6 ITGB6 ITLN1 ITM2C ITPR3 JAG1 JAK3 JAKMIP2 JAM3 JAZF1 JCHAIN JPT1 JUN KANK2 KATNAL1 KCNE2 KCNE3 KCNH2 KCNIP4 KCNJ15 KCNJ16 KCNJ2 KCNJ8 KCNK1 KCNK3 KCNK5 KCNQ1 KCNT2 KCTD12 KDF1 KIF1B KIT KLF4 KLF5 KLK11 KRT18 KRT19 KRT20 KRT8 KRTCAP3 LAMA3 LAMB3 LATS2 LBH LCN2 LDB2 LDHD LEFTY2 LGALS3 LGALS4 LGI2 LGR4 LIPF LIPH LIX1L LLGL2 LMO2 LNX1 LOXL2 LPAR4 LPCAT2 LRATD2 LRCH2 LRFN5 LRP1B LRRC34 LRRC3B LRRC4B LRRC66 LRRK2 LRRN4CL LSR LTF LUM LY6E LY6H LY75 LYPD6B LYZ MACIR MAGED2 MAGEL2 MAGI2 MAL MAL2 MAOA MAOB MAP1A MAP1B MAP3K5 MAP7D3 MAP9 MAPK10 MAPK13 MARVELD2 MCF2 MCUB MEIS1 MEIS2 MET METTL24 MFAP4 MFAP5 MGAM MGAT4B MGST1 MIA2 MISP MLLT11 MLPH MME MOXD1 MPDZ MPP7 MPPED2 MPZL2 MRAS MS4A2 MS4A8 MSMB MT1E MT1F MT1G MT1H MT1M MT1X MT2A MTTP MTUS1 MUC1 MUC13 MUC6 MUCL3 MYEF2 MYH10 MYH11 MYO10 MYO1A MYO5B MYO5C MYRF MZB1 NAP1L2 NAP1L3 NAP1L5 NBEA NBN NCALD NDN NDRG1 NECTIN3 NEDD4L NEK6 NELL1 NES NEURL1B NEXMIF NFASC NGEF NHSL1 NHSL3 NIPAL1 NIPSNAP3B NKIRAS1 NKX3-2 NLGN1 NME7 NNMT NOSTRIN NOVA1 NPFFR2 NPR3 NQO1 NR0B2 NRCAM NRK NRP2 NTF3 NTN1 NTN4 NUPR2 NYNRIN OBSCN OBSL1 OCIAD2 ODAM OLFM4 OR4N2 ORM2 OSR1 OVOL2 PABPC4L PAIP2B PALD1 PAQR5 PARD6B PATJ PBLD PCDH1 PCDH17 PCDHB14 PCDHB16 PCDHB2 PCDHB5 PCDHB7 PDE1A PDE2A PDE3A PDE3B PDE4C PDIA2 PDIA5 PDK4 PDZK1IP1 PDZRN4 PEAR1 PEG3 PELI2 PENK PERP PFKFB2 PFKM PGAP4 PGC PGM5 PHF19 PHGR1 PHLDA1 PHTF2 PIGR PIK3C2G PIK3CG PIM3 PIP4P2 PIP5K1B PITX2 PKIB PKP2 PKP3 PLA2G4A PLA2G4C PLAAT2 PLAC8 PLAGL1 PLAT PLEK2 PLEKHH2 PLLP PLS1 PLXDC1 PMAIP1 PNLIPRP2 PNMA1 PNMA2 PNMA8A PNP POF1B POU2AF1 PPARG PPARGC1A PPIF PPL PPP1R36 PPP1R3B PRDM8 PRKAR2B PRKCA PRKCD PRKCQ PRKG1 PROM1 PROS1 PRR15 PRR15L PRR16 PRRT2 PRSS16 PRSS3 PRTG PSCA PTER PTGDS PTGER4 PTGIS PTGR1 PTP4A3 PTPN12 PTPN13 PTPN3 PTPRD PTPRF PTPRH PXDN PXMP2 RAB17 RAB25 RAB26 RAB27B RAB28 RAB31 RABGAP1L RAP1GAP RAP1GAP2 RASEF RASSF2 RASSF6 RBM47 RBMS3 RBP1 RBP2 RBPMS RCAN2 RCBTB1 REG1A REG3A REM1 REP15 RETREG1 RGL1 RGS13 RGS4 RGS7BP RHOU RHPN2 RIPK4 RNASE1 RNASE4 RNF128 RNF24 ROBO1 ROBO2 RSAD2 RTL5 RTL8C S100A14 S100A16 S100P S1PR3 SACK1H SACS SAMD13 SCG5 SCGB2A1 SCIN SCNN1A SCNN1B SCNN1G SCRG1 SDC1 SDC3 SDC4 SEL1L3 SELENBP1 SELENOM SEMA3A SEMA3C SERINC2 SERPINA1 SERPINA4 SERPINA5 SERPINF1 SERTAD4 SFRP1 SGCD SGCE SGK1 SGK2 SH3BP4 SH3RF2 SH3RF3 SH3YL1 SHC2 SHROOM3 SI SIDT2 SIGLEC11 SIK1 SIPA1L2 SLC16A10 SLC16A4 SLC1A1 SLC22A23 SLC24A3 SLC25A27 SLC25A5 SLC26A7 SLC26A9 SLC27A2 SLC28A2 SLC2A12 SLC39A11 SLC39A14 SLC44A3 SLC44A4 SLC5A1 SLC60A1 SLC7A1 SLC7A8 SLC8A1 SLC9A2 SLIT2 SLITRK3 SLPI SMIM10 SMIM24 SMIM3 SMIM5 SMPD3 SMPDL3B SMTN SNCA SNTB1 SOBP SOCS2 SORBS1 SORBS2 SORD SORL1 SOSTDC1 SOWAHA SOX21 SOX9 SPACA6 SPARCL1 SPATA18 SPINK1 SPINT1 SPINT2 SPP1 SPRY4 SRPX2 SSBP2 SST SSTR1 ST14 ST6GALNAC1 STARD10 STEAP3 STIM2 STK17B STMN3 STX19 STX3 SULT1B1 SULT1C2 SULT1C4 SULT1E1 SULT2A1 SV2A SYBU SYNM SYT11 SYT13 SYTL1 SYTL5 TACSTD2 TAFA1 TAGLN2 TBC1D19 TC2N TCF21 TCF4 TCIM TCN1 TDRD6 TEAD2 TENT5A TFF1 TFF2 TGFA THBS1 THBS2 THSD7A TIGAR TIMP1 TLL1 TM4SF4 TM4SF5 TMC4 TMC5 TMED6 TMEM125 TMEM132C TMEM163 TMEM171 TMEM200C TMEM204 TMEM26 TMEM37 TMEM45A TMEM45B TMEM92 TMEM97 TMPRSS2 TNFRSF17 TNFRSF19 TNS2 TOX3 TPBG TPD52 TPD52L1 TRAK1 TRNP1 TRO TRPC1 TRPC3 TRPS1 TSPAN1 TSPAN13 TSPAN8 TSPO TSPYL5 TST TTC1 TTR TUB TUBA1A TUSC3 TWIST1 TWSG1 TXLNB TYRP1 UCHL1 UCP2 UGT2B15 UGT2B7 UGT8 UHRF1 UNC5CL VAMP8 VAV3 VCAM1 VCAN VEGFA VILL VSIG1 VSIG2 WASF1 WFDC1 WWC1 WWC3 XBP1 XK XPR1 ZBTB46 ZEB1 ZFHX4 ZFTA ZG16B ZMAT3 ZNF154 ZNF208 ZNF385B ZNF385D ZNF423 ZNF462 ZNF540 ZNF57 ZNF608 ZNF703 ZNF711
Column: DataSheet1.csv--Gene_Symbol
Caption: Click here for additional data file

Genes (491): AADAC ABCA3 ABCA8 ABCB1 ABCC3 ABCC4 ACSS2 ADA ADAM28 ADGRA2 ADGRB3 ADGRG1 ADGRL2 ADH1A ADH1B ADH1C ADIRF AFAP1L2 AGR2 AGR3 AKR1B10 AKR1C2 AKR1C3 AKR7A3 ALDH1A1 ALDH1A2 ALDH3A1 ALDOB AMPD3 AMPH ANG ANKRD22 ANKRD29 ANKS1A ANPEP ANXA10 ANXA3 APOA1 ARHGAP22 ARL14 ARMCX2 ATP2A3 ATP4A ATP4B AZGP1 BAIAP2L1 BCAS1 BCHE BCL2 BHMT2 BIRC3 C19orf33 C1orf115 C1orf116 C7 C9orf152 CA9 CABCOCO1 CACNA1H CALD1 CAPN9 CBS CCND2 CD24 CD34 CDC50B CDH1 CDH11 CDS1 CEACAM5 CFAP300 CFD CGN CHGA CHIA CHN1 CIT CKB CKM CKMT1A CKMT2 CLDN18 CLDN23 CLIC6 CMTM3 COBLL1 COL13A1 COL17A1 COL8A1 COMTD1 CORO2A COX7A1 COXFA4L3 CPA2 CPA3 CPE CPEB1 CRIP1 CTSE CTSH CTSL CXADR CXCL14 CXXC5 CYB5A CYP2C18 CYP2C9 CYP2S1 CYP3A5 CYP4X1 DACT1 DCN DDR2 DEFA5 DEFA6 DENND2D DES DKK4 DNAJC12 DOK6 DPP10 DSC2 DSP DUSP1 DYNC1I1 EFNA1 ELAPOR1 ELF3 EMILIN1 EPB41L4B EPHA3 EPHA4 ERBB3 ESRRG ETV5 F11R F2R F2RL1 F2RL2 FA2H FAM3B FAM3D FAT3 FBN2 FBP1 FBP2 FBXL2 FCGBP FGA FGF2 FGFR3 FGL2 FHL2 FJX1 FLRT3 FOS FOXA1 FOXA3 FOXF1 FOXQ1 FRAS1 FREM1 FUT2 FXYD3 FXYD6 GABRP GALE GATA5 GC GCNT1 GCNT3 GDF10 GFOD1 GGT6 GHR GHRL GKN1 GLT8D2 GMDS GPR160 GPR20 GPR37 GPT2 GPX2 GSDME GSTA1 GUCY1A1 GUCY1B1 GYPC HAND2 HBEGF HDC HDGFL3 HGD HIP1R HMCN1 HMGCS2 HOXA2 HOXA4 HOXA5 HOXB2 HPGD HSD17B2 HSPA12A HSPA4L ID1 IDH2 IER3 IFI27 IFITM3 IGF2 IGFBP2 IGSF3 IL13RA2 IL17D IL1R2 IMPA2 INAVA INMT INTU IRAG1 IRX3 ISG20 ISLR ITGA10 ITLN1 ITM2C ITPR3 JAG1 JAM3 JAZF1 JCHAIN JUN KCNE2 KCNH2 KCNIP4 KCNJ16 KCNJ2 KCNK1 KCNK3 KCNQ1 KCNT2 KCTD12 KCTD14 KIT KLF4 KLF5 KLK11 KRT18 KRT19 KRT20 KRT8 LAMA3 LAMB3 LATS2 LBH LCN2 LDHD LEFTY2 LGALS3 LGALS4 LGI2 LIPF LMO2 LRP1B LTF LY6H LYZ MAL MAL2 MAP1A MAP1B MAP3K5 MAPK10 MAPK13 MARVELD2 MFAP4 MFAP5 MGST1 MLLT11 MLPH MOXD1 MPDZ MSMB MST1 MT1E MT1F MT1G MT1H MT1M MT1X MT2A MUC1 MUC13 MUCL3 MYH10 MYH11 MYO10 MYO1A MYO5B MYO5C MYRF NAP1L5 NBEA NCALD NDRG1 NEK6 NES NHSL3 NKIRAS1 NME7 NOSTRIN NPR3 NQO1 OBSCN OCIAD2 OLFM4 ORM2 OSR1 OVOL2 PALD1 PCDHB10 PCDHB16 PCDHB2 PCDHB5 PDE1A PDE2A PDE3A PDE4C PDIA2 PDIA5 PDK4 PDZK1IP1 PEG3 PENK PFKM PGA3 PGC PIGR PIK3C2G PIP4P2 PITX2 PKIB PLAAT2 PLAC8 PLAGL1 PLAT PLEK2 PLS1 POU2AF1 PPARG PRKAR2B PRKCD PRKCQ PROM1 PROS1 PRRT2 PRSS3 PSCA PTGDS PTGER4 PTGIS PTP4A3 PTPN13 PTPRD PTPRF PTPRH PXMP2 RAB17 RAB25 RAB26 RASEF RASSF2 RASSF6 RBP1 RBPMS REG1A REG3A REM1 REP15 RFLNA RGS4 RHPN2 RNASE1 RNASE4 RNF128 RNF24 S100A16 S100P SCG5 SCGB2A1 SCIN SCNN1A SCRG1 SDC1 SDC4 SELENBP1 SERINC2 SERPINA1 SERPINA5 SERTAD4 SFRP1 SGCD SGCE SH3RF2 SIDT2 SIPA1L2 SLC28A2 SLC44A4 SLC5A1 SLC7A1 SLC7A8 SLC9A2 SLIT2 SLITRK3 SLPI SMTN SNTB1 SOCS2 SORBS1 SORBS2 SORD SOSTDC1 SOX21 SOX9 SPARCL1 SPATA18 SPINK1 SPINT1 SPINT2 SPP1 SPRY4 SRPX2 SST ST14 ST6GALNAC1 STARD10 STEAP3 STX19 SULT2A1 SV2A SYTL1 TACSTD2 TAFA1 TAGLN2 TCF21 TCN1 TENT5A TFF1 TFF2 TM4SF4 TM4SF5 TMED6 TMEM125 TMEM26 TMEM45A TMEM97 TMPRSS2 TNFRSF17 TNFRSF19 TPD52L1 TPSAB1 TRIM6 TRO TSPAN1 TSPAN13 TSPAN8 TSPO TST TTC1 TTR TUB TUSC3 UCHL1 UGT2B7 UNC5CL VAMP8 VAV3 VCAM1 VILL VSIG1 VSIG2 WFDC1 WWC1 WWC3 XBP1 XPR1 ZFHX4 ZMAT3 ZNF423 ZNF703
Column: DataSheet3.csv--Gene_Symbol
Caption: Click here for additional data file

Paper: PMC9996342
